Paper: PMC12063672 (part 1 of 3)
Source: Rummagene, which extracts columns of genes from supplementary tables. Genes are given as human symbols even where the study used another organism, and not in the table's order.

Column: 1415-4757-GMB-48-02-e20240138-s2.pdf-0-Ensemble_ID; 1415-4757-GMB-48-02-e20240138-s2.pdf-0-Symbol
Genes (22): TUBB HMGN2 TYMS TOP2A NUSAP1 UBE2C TUBA1B HNRNPA1 STMN1 HMGB1 UBE2T CKS2 TPX2 DHFR CDK1 SNRPD1 PCNA RRM1 CENPF TMPO MELK H2AZ1

Column: 1415-4757-GMB-48-02-e20240138-s2.pdf-1-Ensemble_ID; 1415-4757-GMB-48-02-e20240138-s2.pdf-1-Symbol
Genes (31): SMC2 BIRC5 GTSE1 RAN CBX5 CDC45 HMGB2 ASPM CENPW DLGAP5 ILF2 TK1 RRM2 NUF2 NPM1 ANLN SLC25A5 ASF1B PRC1 UBE2N FEN1 PTMA KIF11 CSE1L CHEK1 CENPU NCAPD2 RPL18A MCM4 RPLP0 MAD2L1

Column: 1415-4757-GMB-48-02-e20240138-s2.pdf-2-Ensemble_ID; 1415-4757-GMB-48-02-e20240138-s2.pdf-2-Symbol
Genes (31): DTYMK CDCA8 FOXM1 ZWINT RFC4 BUB1 CENPN HAT1 TTK GINS2 RPS20 USP1 SHCBP1 MCM7 IQGAP3 RPS3 CCNA2 HNRNPA2B1 SNRPB BRCA2 DEK RPS21 NUCLEOLIN KIF2C MKI67 BRCA1 GMNN HSPA8 SMC4 CKS1B FANCI

Column: 1415-4757-GMB-48-02-e20240138-s2.pdf-3-Ensemble_ID; 1415-4757-GMB-48-02-e20240138-s2.pdf-3-Symbol
Genes (31): KIF22 CACYBP CENPK PTGES3 SRSF7 SPAG5 SRSF3 ORC1 RNASEH2A TUBG1 NUCKS1 RPS5 CDC6 NCAPG MACROH2A1 AURKA H2AZ2 MCM3 NCAPH ECT2 NDC80 TIMELESS LSM5 MCM10 RPL3 HNRNPR CMC2 RPA3 EXOSC8 RPS16 RANBP1

Column: 1415-4757-GMB-48-02-e20240138-s2.pdf-4-Ensemble_ID; 1415-4757-GMB-48-02-e20240138-s2.pdf-4-Symbol
Genes (30): PTTG1 RPL7 PBK RPL8 TPRKB ATP5F1A CALM2 CCT5 KIF15 BUB3 RBMX ANP32E SKA3 SNRPG CCNB1 KIF23 RPL10 RPS6 ATAD2 RAD21 CCNB2 RPL27 DTL RPS3A DIAPH3 RPS8 NASP EIF3M PSMC3 HSPD1

Column: 1415-4757-GMB-48-02-e20240138-s2.pdf-5-Ensemble_ID; 1415-4757-GMB-48-02-e20240138-s2.pdf-5-Symbol
Genes (31): RPS19 KIF14 VPS29 DEPDC1 KIF4A ORC6 RPL19 TFAM KPNA2 CCNE2 MDH1 RPL6 CLSPN H4C3 APOBEC3B CYCS SMC3 KIFC1 NSD2 RPS7 XRCC5 RPS13 SKA2 VRK1 UHRF1 RFC2 TRIP13 DBF4 CDKN3 RPL4 CASP2

Column: 1415-4757-GMB-48-02-e20240138-s2.pdf-6-Ensemble_ID; 1415-4757-GMB-48-02-e20240138-s2.pdf-6-Symbol
Genes (31): HELLS DNMT1 TMX1 PLK4 PIMREG RPS15A SPC24 GGH E2F8 KIF18A HJURP BUB1B PHF19 SAE1 DCK SNRPD2 GLO1 PRMT1 SSRP1 RPL11 ATP5MC3 RPS27A MND1 SET SNRPF SPC25 RPL32 RPS11 CDCA5 FANCD2 KIF20B

Column: 1415-4757-GMB-48-02-e20240138-s2.pdf-7-Ensemble_ID; 1415-4757-GMB-48-02-e20240138-s2.pdf-7-Symbol
Genes (31): RPL27A PCLAF AURKB CCNF PLK1 PSIP1 RPL39L HNRNPAB PPIA CKAP5 ATAD5 RPL10A ARL6IP1 HNRNPA3 RPSA RPS23 LSM3 RPL26 PRIM1 SUMO2 RPS18 RPS17 UBA52 ESCO2 RPL14 PA2G4 RBBP4 BLM FAM111A ARHGAP11A CKAP2L

Column: 1415-4757-GMB-48-02-e20240138-s3.pdf-0-Ensemble_ID; 1415-4757-GMB-48-02-e20240138-s3.pdf-0-Symbol
Genes (22): RAN HMGN2 TUBB MCM4 TYMS TK1 UBE2T H2AZ1 STMN1 CDC6 SLC25A5 DHFR HMGB1 PAICS FEN1 PPIA MCM7 TUBA1B SNRPD1 TMPO CKS1B PCNA

Column: 1415-4757-GMB-48-02-e20240138-s3.pdf-1-Ensemble_ID; 1415-4757-GMB-48-02-e20240138-s3.pdf-1-Symbol
Genes (31): MAD2L1 NME1 HSPD1 LSM5 FANCI BIRC5 RRM1 HMGB2 FANCD2 SHCBP1 RPS5 H2AZ2 MCM10 RRM2 MCM3 SNRPG XRCC5 GGCT HAT1 BRCA1 GINS2 HNRNPA2B1 RPA3 RAD51AP1 MCM5 DUT MELK RANBP1 GMNN ZWINT SMC4

Column: 1415-4757-GMB-48-02-e20240138-s3.pdf-2-Ensemble_ID; 1415-4757-GMB-48-02-e20240138-s3.pdf-2-Symbol
Genes (30): CCT5 CDC45 CLSPN TIMELESS SNRPB RFC4 TUBG1 SET PCLAF LDHB RFC2 ANLN TMEM106C SKA2 MCM2 HELLS EXOSC8 CCT6A CDK1 CACYBP UBE2N CBX5 SNRPF HSPA8 HJURP WDR76 CSE1L DTL PARK7 NPM1

Column: 1415-4757-GMB-48-02-e20240138-s3.pdf-3-Ensemble_ID; 1415-4757-GMB-48-02-e20240138-s3.pdf-3-Symbol
Genes (31): PA2G4 SNRPE GGH PSMB5 E2F2 VPS29 TMEM97 ATAD2 EIF3M TOP2A SMC1A RNASEH2A LSM3 CCT3 H4C3 SSBP1 ASF1B MCM6 PEBP1 CENPM ORC1 SMC2 CYCS SNRPD2 NUCKS1 RPLP0 TPX2 DEK RPS27A PDCD5 KPNA2

Column: 1415-4757-GMB-48-02-e20240138-s3.pdf-4-Ensemble_ID; 1415-4757-GMB-48-02-e20240138-s3.pdf-4-Symbol
Genes (31): CENPH CBX3 DLGAP5 CCNB2 PSMA5 ECT2 DNMT1 DSN1 UBE2C CENPN ILF2 RPS3 FDPS RPA2 HSPE1 RPS15 SNRPC TPI1 RFC5 BRCA2 NCAPG2 BANF1 RPL5 DTYMK CCT2 ANP32E KIF20B RPL35 EIF2S1 BUB1 PRDX3

Column: 1415-4757-GMB-48-02-e20240138-s3.pdf-5-Ensemble_ID; 1415-4757-GMB-48-02-e20240138-s3.pdf-5-Symbol
Genes (31): SUMO2 PSME2 EZH2 BRIX1 RPS19 GINS1 UHRF1 RPS13 NUCLEOLIN TTK NCAPG ORC6 GAPDH PSMA2 NCAPD2 EEF1B2 RPL18A VRK1 NDC80 CYB5B SMC3 CENPW CASP2 SRSF7 SRSF3 HNRNPC RPS4X MTCH2 SRI CMC2 CHCHD2

Column: 1415-4757-GMB-48-02-e20240138-s3.pdf-6-Ensemble_ID; 1415-4757-GMB-48-02-e20240138-s3.pdf-6-Symbol
Genes (31): BARD1 ACTL6A HNRNPR KIF14 CENPK RPL23 KIF11 NASP RPS8 CDCA7 NUSAP1 RPS3A RPS24 RPS6 RPL21 RPS10 CDK4 TCF19 CKS2 SRP9 RPL27 RPL7 HNRNPA1 RPS11 RBMX MMS22L NHP2 SAE1 GLO1 FARSB CENPF

Column: 1415-4757-GMB-48-02-e20240138-s3.pdf-7-Ensemble_ID; 1415-4757-GMB-48-02-e20240138-s3.pdf-7-Symbol
Genes (31): CYP51A1 RPS20 RPS17 PTTG1 HNRNPF NACA MKI67 RPL4 IQGAP3 MRPL42 RPL8 RPS18 ATP5MF PSMC4 ALYREF EXO1 BUB3 ATP5MC3 TOMM5 FAM111B RPSA NDUFB6 RPS7 PRIM1 PRC1 MICOS10 KIFC1 PTMA CENPU RPL15 HLA-A

Column: 1415-4757-GMB-48-02-e20240138-s3.pdf-8-Ensemble_ID; 1415-4757-GMB-48-02-e20240138-s3.pdf-8-Symbol
Genes (31): PSMC5 TRIP13 EIF3D HSP90AA1 SPAG5 YWHAE AURKA SUPT16H RPL6 EIF3I PSMA7 FH SNRPD3 CHCHD3 DEPDC1 CDKN3 TECR POLD2 MTHFD1 PRPS2 PSMA3 BCCIP RBBP7 PSMA4 SNX5 RPL19 MRPS33 ERH KIF22 RAD51C ENO1

Column: 1415-4757-GMB-48-02-e20240138-s3.pdf-9-Ensemble_ID
Genes (31): PSMB2 FOXM1 SEPTIN7 PSMC3IP HNRNPD ACAT2 DIAPH3 LSM4 PSMA1 EIF2S3 TIMM17A RFC3 E2F8 CCNB1 PTGES3 RPS25 MACROH2A1 RPS12 LDHA NCAPH ATP5F1B EIF5A CCT7 CCT4 C12orf57 ATP5PB STIL MASTL NDUFA9 COX6A1 NUP155

Column: 1415-4757-GMB-48-02-e20240138-s3.pdf-9-Symbol
Genes (30): MACROH2A1 PSMA1 MASTL ATP5PB FOXM1 PSMC3IP EIF5A CCT7 RPS25 ATP5F1B CCNB1 CCT4 EIF2S3 STIL PSMB2 NUP155 LDHA NDUFA9 TIMM17A C12orf57 RFC3 RPS12 PTGES3 HNRNPD NCAPH ACAT2 E2F8 COX6A1 LSM4 DIAPH3

Column: 1415-4757-GMB-48-02-e20240138-s3.pdf-10-Ensemble_ID; 1415-4757-GMB-48-02-e20240138-s3.pdf-10-Symbol
Genes (31): RPS14 KIF2C POLR2K KIF15 G3BP1 SKA3 RPL32 CDCA5 BUB1B TMX1 RPS2 CNOT9 RPL30 SPC24 HNRNPDL LRR1 CALM2 PSMC2 BTF3 RPL39L SSRP1 NUP35 SPC25 CHEK1 EBP CCT8 CCNA2 PHAX POLR2H USP1 RPL37

Column: 1415-4757-GMB-48-02-e20240138-s3.pdf-11-Ensemble_ID; 1415-4757-GMB-48-02-e20240138-s3.pdf-11-Symbol
Genes (31): APOBEC3B NUDT5 HINT1 COX8A ESCO2 PSMC3 CFL1 PBK ERCC6L FAM111A CNBP GHITM PRDX2 COXFA4 ATAD5 NDUFA6 RPL38 CKAP2L CCNE2 NAA20 HNRNPA3 KNTC1 UBE2V2 AURKB RPS21 ATP5MG RPS23 COPS6 RPL14 PLSCR1 IMPDH2

Column: 1415-4757-GMB-48-02-e20240138-s3.pdf-12-Ensemble_ID; 1415-4757-GMB-48-02-e20240138-s3.pdf-12-Symbol
Genes (23): WDHD1 VDAC1 COMP MYH9 SAT1 XRCC6 OR1A1 UBA52 WSB1 LSM2 RPL36A BLM RACK1 PSMB3 RPL39 DNAJC9 HNRNPAB JUND ARHGAP11A TPP1 GFRAL RBM8A H2AC6

Column: 1415-4757-GMB-48-02-e20240138-s4.pdf-0-GENE
Genes (22): BRCA2 BRIP1 CDK7 BLM PARP1 APEX1 FAAP20 ATR APLF BARD1 ATRIP CCNH APTX ABRAXAS1 ATM ALKBH3 ATRX ALKBH2 APEX2 CETN2 FAAP24 BRCA1

Column: 1415-4757-GMB-48-02-e20240138-s4.pdf-0-GENE_1
Genes (27): DCLRE1C ERCC2 EME2 DNPH1 DDB1 FAAP100 DDB2 ERCC4 ENDOV DNTT FAAP24 PARK7 DMC1 ERCC3 ERCC1 DNA2 SEM1 DUT ERCC5 POLK ERCC6 EXO1 EME1 ALKBH3 FAAP20 EXO5 ERCC8

Column: 1415-4757-GMB-48-02-e20240138-s4.pdf-0-GENE_2
Genes (25): GTF2H2 GTF2H1 RAD51C BRIP1 SLX1A GTF2H5 PALB2 H2AX SLX4 SLX1B UBE2T EXO1 GTF2H3 GTF2E2 HELQ HERC2 HFM1 HLTF FANCL FEN1 FANCG FANCI GEN1 FANCM GTF2H4

Column: 1415-4757-GMB-48-02-e20240138-s4.pdf-0-GENE_3
Genes (27): MSH4 SETMAR MAD2L2 MSH2 MGMT NUDT1 MSH3 MMS19 MNAT1 MLH3 MLH1 MRE11 EME1 MSH5 MUTYH MUS81 NUDT15 MSH6 FAN1 NUDT18 MBD4 NBN NABP2 MPG MPLKIP UBE2V2 MDC1

Column: 1415-4757-GMB-48-02-e20240138-s4.pdf-0-GENE_4
Genes (24): PNKP POLD4 OGG1 POLN PER1 PALB2 PCNA POLA1 POLD3 PARP2 PARP1 NUDT18 PMS2 POLE PDS5B POLD2 PARG PARPBP PARP3 PARK7 PAXIP1 POLD1 POLB PMS1

Column: 1415-4757-GMB-48-02-e20240138-s4.pdf-0-GENE_5
Genes (26): RAD18 UBE2A REV3L PRPF19 RAD51 RAD51B RAD51D RAD54L POLI POLQ PRIMPOL UBE2B PAXIP1 RAD9A RDM1 RAD23A RAD52 RAD1 POLN RAD50 RBBP8 PRKDC RAD17 RAD54B RAD51C RAD23B

Column: 1415-4757-GMB-48-02-e20240138-s4.pdf-0-GENE_6
Genes (27): SMC6 RPA2 SHLD3 DCLRE1A SHLD1 SLX4 RIF1 SMC5 SPO11 RNF168 SHLD2 SEM1 SLX1B RMI1 RPA1 SMUG1 DCLRE1B SPIDR SLX1A HLTF RPA4 RNF8 SETMAR RRM2B RNF4 SHPRH RPA3

Column: 1415-4757-GMB-48-02-e20240138-s4.pdf-0-GENE_7
Genes (25): UBE2A XPA TOPBP1 UBE2T UVSSA TP53BP1 TOP3A TDP2 ERCC4 UNG UBE2B TP53 TREX1 WRN XAB2 WDR48 XPC TREX2 UBE2V2 ERCC5 USP1 UBE2N GTF2H5 ERCC3 ERCC2

Column: 1415-4757-GMB-48-02-e20240138-s4.pdf-1-GENE
Genes (6): DCLRE1A CLK2 CHEK1 CHEK2 DCLRE1B CHAF1A

Column: 1415-4757-GMB-48-02-e20240138-s4.pdf-1-GENE_1
Genes (9): FANCA FANCE FANCB FANCF BRCA2 FAN1 SHLD2 FANCC FANCD2

Column: 1415-4757-GMB-48-02-e20240138-s4.pdf-1-GENE_2
Genes (7): LIG3 LIG1 FANCI HMCES LIG4 UVSSA HUS1

Column: 1415-4757-GMB-48-02-e20240138-s4.pdf-1-GENE_3
Genes (7): NTHL1 NEIL1 NUDT15 NUDT1 NEIL2 NEIL3 NHEJ1

Column: 1415-4757-GMB-48-02-e20240138-s4.pdf-1-GENE_4
Genes (9): POLG POLE4 POLL POLM POLE3 POLH POLK POLE2 POLI

Column: 1415-4757-GMB-48-02-e20240138-s4.pdf-1-GENE_5
Genes (7): RECQL5 MAD2L2 RECQL REV1 RDM1 RECQL4 REV3L

Column: 1415-4757-GMB-48-02-e20240138-s4.pdf-1-GENE_6
Genes (6): TDG SWI5 SPRTN SWSAP1 TDP1 TDP2

Column: 1415-4757-GMB-48-02-e20240138-s4.pdf-1-GENE_7
Genes (8): FANCG XRCC6 XRCC1 ZSWIM7 XRCC5 XRCC2 XRCC4 XRCC3

Column: 1415-4757-GMB-48-02-e20240138-s5.pdf-0-GENE
Genes (27): ASPM KIF23 RAD21 CCNF PIMREG NSD2 MND1 ATP5F1A RPS15A RPL3 MDH1 RPL26 PLK4 DBF4 KIF18A NUF2 RPL11 GTSE1 RPL10 PRMT1 TPRKB PHF19 DCK TFAM KIF4A RPS16 CDCA8

Column: 1415-4757-GMB-48-02-e20240138-s5.pdf-0-GENE_1
Genes (27): ORC1 DTYMK CKS1B NUCKS1 CMC2 RANBP1 IQGAP3 LSM5 MACROH2A1 RPS5 MCM3 SRSF3 RNASEH2A RPS21 NCAPG CDC6 AURKA TIMELESS SPAG5 SHCBP1 MCM10 RPS20 H2AZ2 BUB1 PTGES3 KIF22 NDC80

Column: 1415-4757-GMB-48-02-e20240138-s5.pdf-0-GENE_2
Genes (27): FAM111A RPS23 PCLAF PPIA ESCO2 SSRP1 HNRNPA3 RPL14 UBA52 LSM3 ARHGAP11A AURKB RPL39L ATP5MC3 RPSA CKAP2L BUB1B PRIM1 HNRNPAB RPL32 RPS17 ATAD5 CDCA5 SPC24 SPC25 PA2G4 SUMO2

Column: 1415-4757-GMB-48-02-e20240138-s5.pdf-0-GENE_3
Genes (27): ATP5MF HNRNPF FH CDCA7 MRPL42 SRP9 PSMC4 ENO1 EIF3I TOMM5 MMS22L RPS24 RPL15 HSP90AA1 MICOS10 ALYREF SNX5 PSMA4 NDUFB6 MRPS33 PSMC5 NACA CYP51A1 SUPT16H NHP2 HLA-A FAM111B

Column: 1415-4757-GMB-48-02-e20240138-s5.pdf-0-GENE_4
Genes (25): EXO1 OR1A1 POLD2 ABRAXAS1 DUT MYH9 ALKBH2 UBE2V2 RPL36A PARK7 WSB1 PSMB3 DNAJC9 XRCC6 COMP SAT1 VDAC1 JUND PARP1 BARD1 TPP1 RPA2 RAD51C GFRAL H2AC6

Column: 1415-4757-GMB-48-02-e20240138-s5.pdf-0-GENE_5
Genes (22): GTF2H4 FANCI HUS1 GTF2H2 GTF2H5 GTF2H3 HMCES H2AX HERC2 GTF2E2 UVSSA GTF2H1 HFM1 LIG4 MAD2L2 MBD4 HLTF EXO1 MDC1 LIG3 LIG1 HELQ

Column: 1415-4757-GMB-48-02-e20240138-s5.pdf-0-GENE_6
Genes (23): RAD1 RECQL5 RDM1 UBE2A RAD17 RAD54L RAD51 RBBP8 RAD18 RAD52 RAD9A PRPF19 RECQL4 RAD51B POLI RECQL PAXIP1 RAD51D RAD23B RAD54B RAD50 RAD23A UBE2B

Column: 1415-4757-GMB-48-02-e20240138-s5.pdf-1-GENE
Genes (40): NPM1 RRM1 STMN1 ILF2 ANLN NUSAP1 TPX2 RRM2 MELK CSE1L RPL27A KIF11 TOP2A CKS2 TMPO UBE2C H2AZ1 RBBP4 HMGB1 PSIP1 SMC2 CDK1 CENPU ARL6IP1 PLK1 HNRNPA1 CST3 CENPF TUBA1B TUBB DLGAP5 RAN CKAP5 TYMS DHFR CLU RPL10A PRC1 HMGN2 SNRPD1

Column: 1415-4757-GMB-48-02-e20240138-s5.pdf-1-GENE_1
Genes (39): EXOSC8 NASP DIAPH3 PBK TUBG1 RPS3A PTTG1 EIF3M RBMX KIF15 BUB3 DTL HNRNPR CENPK KPNA2 RPL27 PSMC3 CYCS SNRPG CACYBP CCNB1 CCT5 CCNE2 SKA3 NCAPH ECT2 RPL8 SRSF7 CALM2 RPS7 APOBEC3B RPS8 HSPD1 CCNB2 RPL4 RPL7 ANP32E RPS6 ATAD2

Column: 1415-4757-GMB-48-02-e20240138-s5.pdf-1-GENE_2
Genes (40): E2F2 FEN1 MCM5 XRCC5 SMC1A TMEM106C RPA3 TMEM97 LDHB BLM USP1 BRCA1 PDCD5 SNRPE RFC5 RAD51AP1 TPI1 PSMB5 GGCT RPS18 MCM2 WDR76 MCM6 CHEK1 BRCA2 PCNA SSBP1 PEBP1 NME1 CCT6A UBE2T RPS15 CCT3 FANCI UBE2N PAICS FANCD2 HSPE1 RBM8A CENPM

Column: 1415-4757-GMB-48-02-e20240138-s5.pdf-1-GENE_3
Genes (39): RPS2 CHCHD3 BTF3 CNOT9 HNRNPD EIF3D RFC3 PRPS2 PSMC3IP CCT7 EIF2S3 MASTL EIF5A RPL37 ATP5PB TECR RPS12 SNRPD3 PSMA1 C12orf57 NDUFA9 STIL PSMB2 COX6A1 PSMA3 LDHA TIMM17A YWHAE BCCIP CCT4 ERH MTHFD1 ACAT2 ATP5F1B LSM4 RBBP7 NUP155 PSMA7 RPS25

Column: 1415-4757-GMB-48-02-e20240138-s5.pdf-1-GENE_4
Genes (31): CHEK2 DNPH1 ALKBH2 FAAP24 SEM1 DDB1 DCLRE1C ATRIP DCLRE1B APTX CETN2 ATRX APEX2 CHAF1A CDK7 DDB2 DNA2 FAAP20 CLK2 DNTT ALKBH3 ATR POLK PARK7 DCLRE1A APEX1 APLF BRIP1 ATM CCNH DMC1

Column: 1415-4757-GMB-48-02-e20240138-s5.pdf-1-GENE_5
Genes (33): MSH5 NUDT18 MUS81 NHEJ1 MPG UBE2V2 PARP1 MSH6 NEIL1 MPLKIP NUDT1 MLH3 SETMAR FAN1 MRE11 MSH2 MSH4 NABP2 MUTYH NTHL1 MGMT NEIL3 PALB2 MSH3 MMS19 MLH1 EME1 NBN MNAT1 PARG NUDT15 OGG1 NEIL2

Column: 1415-4757-GMB-48-02-e20240138-s5.pdf-1-GENE_6
Genes (35): SPIDR REV1 SHLD3 MAD2L2 TDP2 TOP3A TDP1 RPA4 SETMAR RPA1 SPRTN SEM1 SLX4 SPO11 RRM2B TDG SWSAP1 SMUG1 SMC6 SWI5 REV3L SLX1B DCLRE1B SLX1A RNF168 RIF1 RMI1 SHLD2 SHPRH HLTF SMC5 DCLRE1A RNF4 SHLD1 RNF8

Column: 1415-4757-GMB-48-02-e20240138-s5.pdf-2-GENE
Genes (33): BIRC5 RPS3 TK1 RPLP0 GMNN RPL18A NUCLEOLIN NCAPD2 FOXM1 MCM7 CENPW CBX5 SLC25A5 CCNA2 SNRPB ASF1B ZWINT DEK SMC4 TTK RFC4 PTMA HSPA8 MKI67 HMGB2 MAD2L1 CDC45 CENPN HNRNPA2B1 MCM4 KIF2C GINS2 HAT1

Column: 1415-4757-GMB-48-02-e20240138-s5.pdf-2-GENE_1
Genes (33): CASP2 KIF20B ORC6 H4C3 RPL19 RPS27A HJURP SAE1 RFC2 TRIP13 VRK1 SNRPF CDKN3 GLO1 CLSPN RPS13 KIFC1 SKA2 RPS19 SNRPD2 SMC3 TMX1 RPS11 GGH RPL6 VPS29 DEPDC1 HELLS UHRF1 KIF14 SET E2F8 DNMT1

Column: 1415-4757-GMB-48-02-e20240138-s5.pdf-2-GENE_2
Genes (33): EIF2S1 CHCHD2 BANF1 CENPH EEF1B2 FDPS NCAPG2 SNRPC RPL5 RPL23 RPL21 CDK4 FARSB HNRNPC SRI GAPDH PRDX3 PSMA5 RPS10 EZH2 PSMA2 CYB5B TCF19 RPL35 CBX3 GINS1 DSN1 BRIX1 MTCH2 CCT2 PSME2 RPS4X ACTL6A

Column: 1415-4757-GMB-48-02-e20240138-s5.pdf-2-GENE_3
Genes (33): NUP35 LRR1 PHAX CNBP CFL1 G3BP1 EBP RACK1 WDHD1 COX8A RPL38 HINT1 POLR2H LSM2 NUDT5 PLSCR1 RPL39 RPL30 NDUFA6 HNRNPDL NAA20 POLR2K PSMC2 RPS14 ATP5MG COPS6 ERCC6L IMPDH2 PRDX2 COXFA4 CCT8 KNTC1 GHITM

Column: 1415-4757-GMB-48-02-e20240138-s5.pdf-2-GENE_4
Genes (33): EME2 ENDOV GEN1 ERCC4 ERCC1 FANCM FANCE SLX4 ERCC3 ERCC8 FANCG EME1 RAD51C SLX1B SLX1A FAAP100 ERCC2 BRCA2 FAN1 FANCL UBE2T FANCC SHLD2 ERCC6 FAAP24 FANCA EXO5 ERCC5 FAAP20 BRIP1 FANCF PALB2 FANCB

Column: 1415-4757-GMB-48-02-e20240138-s5.pdf-2-GENE_5
Genes (29): PMS1 PARP2 POLK PAXIP1 POLA1 REV3L POLN PARP3 PRIMPOL POLD3 POLQ POLI POLD4 PRKDC POLD1 PARPBP POLM POLE POLE4 PNKP POLE2 POLB PMS2 PDS5B POLG POLE3 POLL PER1 POLH

Column: 1415-4757-GMB-48-02-e20240138-s5.pdf-2-GENE_6
Genes (27): WRN XPA TP53BP1 ERCC5 XRCC3 ZSWIM7 TOPBP1 XRCC4 UBE2N XAB2 UVSSA UBE2B UBE2A TDP2 ERCC2 XRCC1 ERCC4 XPC TREX2 ERCC3 TP53 GTF2H5 TREX1 WDR48 FANCG UNG XRCC2

Column: 1415-4757-GMB-48-02-e20240138-s6.pdf-0-Gene
Genes (27): CA4 STX11 ADRB2 LIMS2 AGER SFXN1 CLEC3B LGI3 RGCC PYCR1 ALDH18A1 PECAM1 ITLN2 EMP2 GPIHBP1 RAMP2 CDH5 CLIC5 ACVRL1 UPK3B FABP4 ACADL GPT2 KANK3 TNNC1 RALGPS2 CAV1

Column: 1415-4757-GMB-48-02-e20240138-s6.pdf-1-Gene
Genes (40): ECSCR SPOCK2 PLPP2 RAMP3 FAM107A EMCN ZC3HAV1L ADAMTS8 ESAM BTNL9 TEK HIGD1B DPEP2 PRX EDNRB EPAS1 CAV2 S1PR1 RTKN2 GRK5 COX4I2 IARS1 SGCA CLIC3 PLA2G1B PDLIM2 CD36 SH2D3C CRTAC1 CRYAB FHL1 PHKA1 STK39 LIN7A DARS2 ROBO4 WNT3A PLA2G4F RCC1 NCKAP5

Column: 1415-4757-GMB-48-02-e20240138-s6.pdf-2-Gene
Genes (39): SGCG KCNN4 CSTF2 SLC6A4 DES PPAT RASIP1 PLA2G3 LPL NPR1 LMAN1 TRAP1 SBSPON GPD1 SRPK1 PHACTR1 CAVIN1 MYCT1 TIE1 EPRS1 JAM2 ENTREP1 STXBP6 CLDN5 SLC35F2 LAMP3 ACE PEBP4 PLAC9 SLC39A8 GLIPR2 TENT5B TMEM88 TAL1 SCUBE1 GPM6B PDIA4 LGR4 AOC3

Column: 1415-4757-GMB-48-02-e20240138-s6.pdf-3-Gene
Genes (40): GYPC GAS6 CAVIN2 FMO2 AFF3 INMT SPAG4 HSPD1 SLC2A1 FCN3 UTP25 VEGFD CCT3 CAT CLNS1A ADPRH LRRC36 KL HSPA12B SGPL1 CLEC1A FGFR4 CFP PAK1 GOLM1 UBFD1 DAPK2 TOP6BL NECAB1 SLC46A2 TMEM177 TOP2A RADIL CACNA2D2 MFNG H2BC5 FERMT1 GDF10 P3H2 RFWD3

Column: 1415-4757-GMB-48-02-e20240138-s6.pdf-4-Gene
Genes (40): ERG PC PTPN21 PGM2L1 KCNK3 PTCRA CLDN18 GYPE WWC2 UBE2T IARS2 ARHGAP6 LHFPL6 TFB2M SLFN13 LDB2 STARD8 SLC39A11 ST8SIA6 DUOX1 CNTN6 MYO19 FEZ1 STT3A RMI2 HBA2 HYOU1 HSPB8 WNT7A PRPS2 ARHGEF15 SLC25A13 ZBTB41 E2F8 TMEM204 ANKRD22 CASKIN2 NUP155 TMOD1 KLK10

Column: 1415-4757-GMB-48-02-e20240138-s6.pdf-5-Gene
Genes (40): STARD13 COPA GKN2 F10 MCEMP1 ARHGEF26 RASAL1 PROM2 KIF11 GPM6A TRPV2 NOTCH4 COX7A1 TAMALIN PNPLA6 PDIA6 NOVA2 LRRC32 TMEM100 VIPR1 MYL9 NES FBLN5 H1-0 SEMA3G ANOS1 FGR DUOXA1 SIRPB1 EFNA4 LYVE1 ITIH5 SERTM1 CPB2 PPP1R14B SOX7 HSPB7 HYAL2 DHTKD1 FANCG

Column: 1415-4757-GMB-48-02-e20240138-s6.pdf-6-Gene
Genes (40): FGD5 FBXO32 XPR1 MFAP4 FXYD1 OSCAR PUS7 DENND3 GIMAP6 CNOT11 SEC14L6 ALKAL2 TMEM184A CYYR1 FXYD6 PLK1 ADRB1 DLC1 BUB1B SFTPC CCNB1 FEN1 DACH1 ST14 HSP90B1 MPZL1 SOX17 ANKRD1 RASGRP4 S1PR4 CD300LG MCM4 CAMP SPAG5 DENND2A ZWINT SELENOI SFXN4 EFCC1 ST6GALNAC6

Column: 1415-4757-GMB-48-02-e20240138-s6.pdf-7-Gene
Genes (39): ARHGAP31 MMRN2 SYNPO GPX3 CD300C FAM114A1 MYZAP SPTBN2 IL3RA GMNN NEK2 CD52 SCN4B CALCOCO1 LPGAT1 MGAT3 TONSL EZH2 SLC1A1 EPCAM PRAM1 JRKL ECT2 TARS2 TAF1D OCIAD2 PKNOX2 GRIA1 PLEK2 TCF21 FHL5 FANCI RHOJ ARHGAP44 EIF2S3 HELLS DLGAP5 CENPF PAICS

Column: 1415-4757-GMB-48-02-e20240138-s6.pdf-8-Gene
Genes (40): CD93 NHSL1 B3GNT3 IGSF9 SUSD2 WIF1 DAAM2 HEATR1 RRAS SLC9A7 MAMDC2 ABI3BP MS4A7 CRABP2 SFTPD ENTPD7 ITM2C CSRNP1 ODAM PTPRB WASF3 SLC19A3 ELAPOR2 KRT4 VSIR TNS1 MKI67 SPRING1 KIF20A BCHE UHRF1 FAM111B CALCRL VEPH1 NUSAP1 SEMA6A KIF4A TIMCC CLDN12 CHEK1

Column: 1415-4757-GMB-48-02-e20240138-s6.pdf-9-Gene
Genes (40): CDC20 PPP1R14A MCM6 RAI2 MFSD2A CDCA7 NCAPG2 RSPO1 CCM2L HMGB3 MRPL3 OTUD1 MME PID1 THBD FOLR3 CCNB2 GNPNAT1 ABCG1 PODXL2 PTH1R SPN IQGAP3 SEMA5A RXFP1 GINS2 AK1 ZNF146 USHBP1 SHMT2 PEAR1 LHFPL3 FLAD1 TCEAL2 PARP1 KDELR3 FHL2 PFKP CD300LF GIMAP8

Column: 1415-4757-GMB-48-02-e20240138-s6.pdf-10-Gene
Genes (40): PXDC1 BCL6B CCT5 STIL TPX2 ORC5 SEZ6L2 SELP ANLN AGRP TIMELESS KIF2C HLA-E CYBRD1 CDC6 INAVA FAM162B FOXF1 F11 SFTPA2 COL10A1 UHMK1 HSPB6 CLEC14A DOK2 AURKA CCNA2 ARRB2 TTC39C WFS1 CEP55 KIF26B SAPCD2 SFTPA1 TTK CBX4 GPA33 B4GALT2 NUP62CL TGFBR2

Column: 1415-4757-GMB-48-02-e20240138-s6.pdf-11-Gene
Genes (40): APOBR TDRKH MAGED1 TRAF4 PDGFB GIMAP1 GFPT1 KAT2A CD34 RGS9 FIGNL1 COPB2 CCNF CDT1 SPRYD7 AQP4 NDRG2 KNTC1 PDK1 STX1A HHIP SULT1A2 ZNF217 LRRK2 LTBP4 INCENP DNAJC10 TOX2 PRDX4 CCDC34 CDO1 GLDN PODXL GINS1 ANGPTL1 SINHCAF BHLHA15 TGM1 CARD11 ANKRD29

Column: 1415-4757-GMB-48-02-e20240138-s6.pdf-12-Gene
Genes (39): HBB MDK TWF1 ZNF385B DKC1 SORD MSRB3 TMPRSS4 SLC16A11 SACK1A XDH TOM1L2 AGTR1 C1orf162 FAM110D HMMR RETN BMPER HPS3 BRI3BP CIMAP1C P4HB GPR146 SHCBP1 PRC1 ELMO3 ITM2A MTFR1 NME1 ALPL ACTL6A CDH3 SNX22 FANCF NXPH3 EXO1 SLIT2 CCDC85A RBP2

Column: 1415-4757-GMB-48-02-e20240138-s6.pdf-13-Gene
Genes (40): CPAMD8 SASH1 TSPAN7 FRMD3 CTHRC1 PCNA MCM2 FAT1 FUT2 TMED2 MND1 CBLC UBE2C NLN HOOK1 SLC11A1 GIMAP7 CKS1B COXFA4L3 ADAMTSL4 ABCA3 NCAPH SLCO2A1 NECTIN4 SPARCL1 CGNL1 MS4A15 NPNT NMUR1 SKA3 TMEM178A TMEM150B KIF23 CHAF1B GPR87 VPS72 FHDC1 EPN3 ASPM TACC1

Column: 1415-4757-GMB-48-02-e20240138-s6.pdf-14-Gene
Genes (39): BUB1 KHDRBS2 MYBL2 GALNT7 CTTN LAMC3 GJA4 DTL THBS2 PPP1R15A TMTC4 MELK MSH2 ATAD2 ADGRE1 ACKR1 OLR1 FLI1 COL3A1 TMCO1 MARCO SRD5A1 NDC80 AURKB PTGDS CKAP2L CDCA8 JAML IRAK1 CANT1 KIF1C PCOLCE2 DHCR24 SYNJ2 CBX3 CHD1L ADCY4 LMCD1 CYP4B1

Column: 1415-4757-GMB-48-02-e20240138-s6.pdf-15-Gene
Genes (40): CCN5 C11orf96 TSPAN18 ERO1A RECQL4 KDM5B KIFC1 MCM10 VARS1 ENG ADAMTSL3 NUF2 SLC27A3 IRX2 BIRC5 KIF20B ACOXL ADH1B MSI2 WDHD1 AVL9 LAD1 SPC24 PTGES NQO1 CPD ICAM2 KIF2A IDH2 RASGRF1 RAB19 ADM2 LMTK1 PLK4 PITX1 GMFG GPR4 TNS2 P4HA1 TBC1D2

Column: 1415-4757-GMB-48-02-e20240138-s6.pdf-16-Gene
Genes (40): HDGF MAD2L1 PIP5K1B MOCS1 RFC4 SHROOM4 TNNI2 NGEF CENPU HBA1 SLC15A3 SPI1 COL6A6 ASF1B P3H4 EEF1A2 CDCA5 CHMP4C LGALSL UGGT1 NDC1 RAD51 ORC1 ADGRE3 GJB2 PTTG1 GPRIN1 CD101 GALNT18 PLA1A NSUN2 ETV4 NLRC4 HJURP RRM2 ABCA8 MAN2A1 CFD SOCS2 VWF

Column: 1415-4757-GMB-48-02-e20240138-s6.pdf-17-Gene
Genes (39): TOM1L1 TMEM74B EPHB2 NDST1 TGFBR3 HS6ST2 NRN1 ABCC3 A2M ADGRL2 PPIL1 MANF TK1 RHBDL2 NPM3 ITGB4 DLG5 GATA2 AQP1 DCAF13 PRKDC TSPAN6 ARHGEF16 CKAP5 JUND SYNM PLEKHA6 TPPP CXCL13 DSP IKBKE SLC25A10 NDNF NINJ2 SOX4 INSIG1 CHPF2 MYO1E ADTRP

Column: 1415-4757-GMB-48-02-e20240138-s6.pdf-18-Gene
Genes (40): C2 CDK1 FERMT2 LILRA5 SLC15A2 GORAB LIMCH1 MCM7 ILF2 RACGAP1 DPYSL2 RSPO4 CES1 DTX2 PDLIM1 SELPLG NCAPG DKK2 ESRP1 ADGRD1 PSAT1 PAFAH1B3 HEG1 LMNB1 TYMS BAALC TNFRSF21 JDP2 RHPN1 PRKCE XAGE2 PLEKHN1 PRKCZ SLIT3 FFAR4 ENAH SULT1A1 CCBE1 KANK2 LMO2

Column: 1415-4757-GMB-48-02-e20240138-s6.pdf-19-Gene
Genes (40): PDXDC1 LDLR SLC5A3 C5AR1 NKD2 NDRG4 CORO2B ADARB1 DEPDC1B PTPRH ALDH2 PTGFRN STEAP1 FOXM1 SULT1C4 MMP11 AGTR2 NHERF2 CCNE1 HLTF ABCA12 JCAD SORBS3 GGCT NET1 PKDCC SNRPE HMGA1 PDZD2 MANEAL STEAP3 PALD1 HK3 SLC50A1 KIAA0040 ACKR4 RILPL2 SLC7A7 GATA6 ACP5

Column: 1415-4757-GMB-48-02-e20240138-s6.pdf-20-Gene
Genes (40): SELENOP AP1S1 ARHGAP11A COL5A2 CENPA TMED3 ARAP3 SLC1A4 SORBS1 C8B TMT1A OTULINL PCLAF HYAL1 HSPA5 BCL2L15 PDK4 HSD17B6 PILRA SPP1 CADM1 MSR1 MAOB MYADM TMEM139 KRT80 ASCC3 ANGPT1 H2AC6 PRKG2 NEDD9 ESYT3 CDKN3 SLC52A2 CALU CBX7 HROB CLDN11 UBASH3B BARX2

Column: 1415-4757-GMB-48-02-e20240138-s6.pdf-21-Gene
Genes (40): BAIAP2L1 PRG4 GFUS RBP4 DEPDC1 SCD5 GOLPH3L SACK1D PYCR3 WWTR1 CLSPN PCSK9 SMAD9 PMP22 S100A3 RHBDL1 CREB3L4 TBX4 HNF4G GRAMD2B SULF1 CD302 EGLN3 CACYBP PROS1 JPT1 CYP27A1 PHYHD1 KIF18B BZW2 ALDH1A2 UGDH CSF3R TIMP3 CCL23 CCDC69 SMIM22 CHRDL1 SLC14A1 RIPOR1

Column: 1415-4757-GMB-48-02-e20240138-s6.pdf-22-Gene
Genes (40): BOP1 SIX4 FAM167B CDCA2 KHDC4 TOPBP1 ALOX5 LMOD1 EFNA3 VMP1 LEPR CPXM1 FKBP11 FBP1 PSMG3 ITPRIP CCRL2 GPC3 TROAP CAMK2N1 MAPK4 KCNAB2 TPBG MEX3A CFL2 ATIC DAB2IP NCAPD2 PKMYT1 PIMREG CYB5R3 LYSMD1 SLC5A9 PKM LSR GTSE1 SPDEF SLC44A2 DBNDD1 SH3BP5

Column: 1415-4757-GMB-48-02-e20240138-s6.pdf-23-Gene
Genes (40): ARC CITED2 BTK GPI SKA1 UNC5CL NRGN PRR11 MYOZ1 SRD5A3 C1orf198 CDC45 SCNN1B FAM3C THSD1 TBL1XR1 BNIP3 RECK TNFSF13 CYS1 ITGA8 DSG2 TPSAB1 SDC2 CCDC167 STYK1 SMAD7 PAPSS2 KLF9 PALMD ID4 NOSTRIN FUT8 TACC3 KCNJ8 DIPK2B ANXA3 RHOV PKP3 RETREG1

Column: 1415-4757-GMB-48-02-e20240138-s6.pdf-24-Gene
Genes (40): SNX25 H2BC12 SPINT2 HBEGF HKDC1 CXCL14 P2RY6 TNS4 GYG2 SELENBP1 ARRB1 SMAD6 DUSP8 ADGRF4 PGK1 TCF7L1 ENC1 C1QA ABCG2 FKBP1B DNASE2B BMAL2 CARD16 TPSB2 SEMA3B GRAMD2A SSR4 KLF2 SPRY4 MMP12 CHPF PXMP4 SCNN1G ADAM28 GIMAP4 SOSTDC1 CEMIP TSPAN12 DSCC1 ASNS

Column: 1415-4757-GMB-48-02-e20240138-s6.pdf-25-Gene
Genes (40): GNG11 LRRN3 RPL39L PCDH12 TPI1 TNFSF12 GREM1 PLEKHO2 GADD45B PBK RNF122 RAMP1 SLC25A39 H4C9 GMDS FABP5 TIMP1 AFAP1L1 PTN EGFL7 TRIP13 RNASEH2A COL5A1 DTYMK STAC CENPH CABYR PLPP3 KCNQ3 EHD2 FAM184A MYOC CIP2A ADAMTS1 EPHX3 OSTC AK4 SPC25 CKAP2 TMEM273

Column: 1415-4757-GMB-48-02-e20240138-s6.pdf-26-Gene
Genes (40): TBX3 SCIMP SHE NT5E MRPL24 FUT3 PRF1 CKAP4 OIP5 C1QTNF7 GPRIN2 LY86 MARCKSL1 GPX8 KLF13 EDN1 TMEM125 ADAM12 C1QTNF6 BMP5 GPRC5A VSIG4 FGF2 NFAM1 SMPDL3B COL11A1 GAPDH TYROBP NEXN APBB1 COL17A1 CDH1 SKP2 TMEM106C TMEM156 DNAJC12 MATN3 DNAJC22 POC1A KLF6

Column: 1415-4757-GMB-48-02-e20240138-s6.pdf-27-Gene
Genes (39): GSTM5 FAM167A CXCL16 TPPP3 URB1 MRC1 LIMD1 CCL14 RFLNB DNASE1L3 F8 FLRT3 SERPINB5 AIM2 AHNAK2 MGP SLC12A7 RASL12 BMP2 ADAM8 TBX2 FA2H ITGAV ADAMTS12 PLLP NCF2 ALDOA CYP24A1 MVB12B RNF43 PKIG GNL3L KCNJ5 LYPLA1 MXRA5 CPED1 MYEOV CCNO CDCA4

Column: 1415-4757-GMB-48-02-e20240138-s6.pdf-28-Gene
Genes (40): MYOF IGSF10 FAM43A MB SERINC2 CDK5R1 MT-ND6 TLR4 LIMK1 ITPKA TGFA LST1 RAD51AP1 NETO2 SECISBP2L NFIX NFE2L3 CD37 CYGB ALDH1B1 SSTR1 LGSN CHML STEAP2 LDHA LCOR MT-ND5 LAPTM4B DRAM1 ACY3 PSD3 MSMO1 SVEP1 ECRG4 ALOX5AP ARHGAP39 SLCO4C1 RPS6KA2 DERL3 EVI2B
